Paper: PMC9934607
Source: Rummagene, which extracts columns of genes from supplementary tables. Genes are given as human symbols even where the study used another organism, and not in the table's order.

Column: media-2.xlsx-Sheet1-Gene_Symbol
Caption: To identify other interactors of ITFG1, we also established a stable ITFG1-Myc-expressing MDA-MB-**2**
Genes (1207): AAGAB, AAR2, AASDHPPT, AASS, ABHD10, ABRACL, ABRAXAS2, ABT1, ACAA1, ACACA, ACAD10, ACADS, ACAT2, ACBD6, ACLY, ACOX3, ACP1, ACSF3, ACTR10, ACTR1B, ACVR1B, ADAMTSL4, ADCK5, ADI1, ADPGK, ADRM1, ADSS2, AGO3, AGTRAP, AHCTF1, AIFM1, AK6, AKAP12, ALDH1L2, ALG1, ALG5, ALKBH7, AMFR, AMOT, AMPD2, ANAPC2, ANAPC5, ANAPC7, ANKFY1, ANKRD33B, ANKRD52, APBB1, AQR, ARFGAP2, ARFGEF3, ARG2, ARHGAP8, ARHGEF10L, ARHGEF12, ARHGEF16, ARIH2, ARMC8, ARPIN-AP3S2, ARPP19, ARRB2, ARSA, ASB6, ASF1B, ASH2L, ASNS, ASNSD1, ASPSCR1, ASRGL1, ATG16L1, ATG4B, ATG7, ATP1B3, ATP2B1, ATP5MJ, ATP5MK, ATP6AP1, ATP6AP2, ATP6V0A1, ATP6V0D1, ATP6V1B2, ATP6V1C1, ATP6V1F, ATP7A, ATP7B, ATP9A, ATP9B, ATPAF1, ATPAF2, AUP1, AVL9, B4GALT1, B4GALT5, B4GAT1, BABAM2, BCAS3, BCAT1, BDH2, BICD2, BIRC6, BLOC1S2, BLOC1S3, BLTP3B, BOD1, BOP1, BRCC3, BRSK2, BSCL2, BTAF1, BUB1B, C1QA, C1QB, C3, C3orf52, C4A, C4orf54, CA12, CA2, CA8, CAB39L, CADM1, CALML5, CAND1, CAND2, CANT1, CANX, CAPZB, CASP14, CASP3, CASTOR2, CBFB, CBLN1, CBR4, CBS, CC2D2B, CCAR2, CCDC22, CCDC25, CCDC93, CCT2, CCT3, CCT4, CCT5, CCT6A, CCT6B, CCT7, CCT8, CD276, CD2BP2, CD302, CD70, CDC23, CDC25C, CDC45, CDC50A, CDC7, CDH2, CDIPT, CDK11A, CDK4, CDK5, CDK5RAP1, CDK5RAP3, CDK9, CDKN2A, CEP131, CERS1, CHCHD10, CHCHD2, CHEK2, CHERP, CHTF8, CHUK, CHURC1, CIAO2B, CKB, CLGN, CLP1, CLPX, CMIP, CNBP, CNNM2, CNNM3, CNNM4, COA3, COA7, COG1, COG4, COG5, COIL, COL2A1, COMMD2, COMMD4, COMMD6, COMT, COPG2, COPS4, COPS5, COPS6, COPS7A, COPS7B, COPS9, COQ3, COQ7, COQ8B, CPD, CPS1, CPT2, CPVL, CRABP2, CRBN, CRMP1, CRYZ, CSTF2, CTBP1, CTBP2, CTH, CTNNB1, CTPS2, CTU2, CUZD1, CWF19L1, CYFIP1, CYP1A1, CYRIA, DAG1, DBNL, DCAF1, DCAF5, DCP1B, DCP2, DCTN1, DCTN2, DCTN3, DCTN4, DCTPP1, DCXR, DDA1, DDI2, DDX11, DDX19A, DDX19B, DENND10, DENND2D, DENND4C, DESI1, DGKQ, DGLUCY, DHRS1, DHRS13, DHRS3, DHRS4, DHRS7, DIABLO, DIAPH1, DLG3, DNAAF2, DNAAF5, DNAJC12, DNAJC7, DNASE2, DOHH, DPCD, DPH5, DPH6, DPYSL4, DPYSL5, DSC3, DSG2, DTNA, DTNBP1, DUS1L, DUS3L, DUSP3, DUSP9, DYNC1I2, DYNC1LI1, DYNC2LI1, DYNLT1, EARS2, ECD, ECHDC1, ECI1, ECM2, EDC4, EEF1D, EEF1G, EFL1, EFNB1, EIF1, EIF2B3, EIF2B5, EIF3L, EIF4ENIF1, ELF4, ELP1, ELP2, ENAH, ENO3, ENSA, EPB41, EPB41L1, EPB41L2, EPB41L3, EPCAM, EPHB4, EPHX2, EPPK1, EPS15, EPS15L1, ERCC6L, ERGIC3, ERLEC1, ESPN, ETFDH, ETNK1, EXOC4, EXOC6, EXOC7, EXOC8, EYA3, FABP5, FADS2, FAF1, FAM131B, FAM168B, FAM177A1, FAM227A, FAM234A, FANCD2, FANCI, FAR1, FASTKD2, FASTKD5, FBLN1, FBXL12, FBXL19, FBXL8, FBXO22, FBXO3, FBXO44, FBXW10B, FCGRT, FGB, FGFRL1, FGG, FHL1, FHL2, FHL3, FKBP10, FLAD1, FLOT2, FOLR1, FYCO1, GAA, GABARAPL2, GABPA, GAK, GAL, GALK2, GALNT1, GAN, GANAB, GATAD2B, GATB, GATC, GATD1, GBA1, GBF1, GCAT, GDAP2, GEN1, GET4, GFER, GFM2, GGA1, GGA3, GGH, GID8, GINS3, GINS4, GIT2, GLA, GLS, GLUL, GMNN, GNAI1, GNAI3, GNB1L, GOLGA3, GOLGB1, GOPC, GOT1, GOT2, GP1BB, GPAT4, GPC4, GPD1L, GPHN, GPN3, GPT2, GPX3, GRIK5, GRSF1, GSK3A, GSK3B, GSTM2, GTF2A1, GTF2A2, GTF3C5, GTF3C6, GTPBP3, GYG1, HACL1, HAS1, HAT1, HAUS2, HAUS3, HAUS5, HAUS6, HAX1, HBD, HDAC1, HDAC2, HDDC2, HEATR1, HEATR3, HEATR5B, HEXA, HEXB, HGFAC, HGH1, HIBCH, HIF1AN, HINT3, HK2, HLA-A, HLA-C, HLA-DQB1, HLA-E, HLA-F, HMCES, HMG20A, HMGN5, HOMER1, HOOK1, HOXA10, HPS3, HS1BP3, HSD17B7, HSPA12A, HSPA13, HSPA1B, HSPA1L, HSPA2, HSPA8, HTATSF1, IBA57, IDE, IDH3A, IDH3B, IDH3G, IFITM1, IFT22, IFT27, IGF2R, IKBKB, IKBKG, ILKAP, INPP1, INTS13, INVS, IPO11, IPO4, IPO8, IPO9, IQGAP2, IRF2BP2, IRF3, IRS4, ISCA2, ISOC1, ISOC2, IST1, ITFG1, ITGA7, ITM2B, ITM2C, ITSN1, ITSN2, IVD, IVL, JMJD6, JPT2, JUP, KARS1, KAT7, KATNB1, KCTD1, KCTD12, KCTD15, KDM5C, KGD4, KHSRP, KIF11, KIF1A, KIFAP3, KLRG2, KNTC1, KPNA1, KPNA2, KPNA3, KRT17, KRT5, KRT78, LAMTOR5, LARS2, LDAH, LENG9, LGALS3BP, LGALS8, LGMN, LIMD1, LIPA, LMOD3, LNPK, LOC102724023, LPCAT1, LRCH2, LRP1, LRRN3, LSM5, LSR, LTV1, LUC7L2, LYN, LYPLAL1, MAB21L4, MAD2L1, MAEA, MAF1, MAGED1, MAGOHB, MAIP1, MAN2A2, MAN2C1, MAP2K6, MAP2K7, MAP6, MAPRE2, MAT2A, MBD3, MCCC2, MCEE, MCM2, MCM3, MCM4, MCM6, MCM7, MCMBP, MED12, MED16, MED18, MED24, MED25, MED8, METTL1, METTL2B, MFGE8, MIA3, MID1, MIF, MINK1, MIPEP, MIS18A, MLF2, MLLT11, MLST8, MMAB, MMACHC, MMS19, MMUT, MNAT1, MOCS3, MON2, MPP1, MPP2, MRFAP1, MRI1, MRPL1, MRPL10, MRPL13, MRPL16, MRPL18, MRPL19, MRPL20, MRPL23, MRPL35, MRPL37, MRPL38, MRPL39, MRPL40, MRPL43, MRPL46, MRPL48, MRPL49, MRPL51, MRPL52, MRPL9, MRPS10, MRPS14, MRPS15, MRPS17, MRPS18A, MRPS22, MRPS24, MRPS27, MRPS30, MRPS33, MRPS34, MRPS35, MRPS5, MRPS7, MRPS9, MRTFB, MSI1, MSTO1, MTA2, MTAP, MTARC1, MTFR1L, MTHFD1L, MTHFD2, MTO1, MTOR, MTR, MVK, MXRA7, MYH7B, MYORG, NAA30, NAGA, NAGLU, NARS2, NAXE, NCAPD2, NCAPG, NCBP1, NCBP2, NCDN, NDRG2, NDRG3, NDUFAF3, NECAP2, NECTIN2, NEDD1, NEFM, NEK9, NEXN, NF1, NFKB1, NFKBIB, NFXL1, NFYC, NGLY1, NINL, NIPSNAP1, NISCH, NLRC5, NMD3, NME1, NME3, NME4, NOB1, NOPCHAP1, NOTCH2, NOTCH3, NR2C2AP, NRAS, NRDC, NRP1, NRP2, NSF, NT5C3A, NT5C3B, NT5DC2, NUDCD3, NUDT12, NUDT16, NUDT3, NUDT4, NUDT8, NUP107, NUP133, NUP155, NUP188, NUP205, NUP210, NUP37, NUP85, NUP88, NUP93, NUP98, OBI1, OCLN, OPA1, ORC4, OS9, OSGEP, OSGEPL1, OSTF1, OTULIN, OXCT1, P3H3, PAAF1, PAF1, PAICS, PAIP2, PAIP2B, PALD1, PALS2, PANK4, PAPOLA, PAPOLG, PATJ, PCCB, PCDHGA11, PCM1, PCNA, PCSK6, PDCD2, PDCD2L, PDCD6, PDCL, PDPK1, PDSS2, PDXDC1, PDXP, PELP1, PEX3, PEX5, PFAS, PFN2, PGP, PHF6, PHGDH, PHKA1, PHKA2, PHKB, PHKG2, PI4KB, PIK3C2B, PIK3C3, PIP4K2C, PIR, PITHD1, PJA2, PLA2G4A, PLCG1, PLEKHA1, PLEKHA5, PLIN2, PLXDC2, PMPCB, PNPT1, PODXL2, POLD1, POLD2, POLDIP2, POLE2, POLE3, POLE4, POLR1C, POLR1D, POLR2B, POLR2C, POLR2G, POLR2I, POLR2J, POLR3C, POLR3F, POLR3H, POLR3K, POMP, POP4, PPAT, PPP1R11, PPP1R12C, PPP1R2B, PPP1R3D, PPP1R3E, PPP2R1B, PPP2R5A, PPP2R5C, PPP6C, PPP6R1, PPP6R2, PPP6R3, PPTC7, PRDX4, PRG4, PRKACB, PRKAG1, PRKAR2B, PRKCH, PRMT1, PRMT5, PRMT7, PROCR, PRORP, PRPF39, PRPS2, PRUNE1, PSAT1, PSMA3, PSMA4, PSMB4, PSMB5, PSMC2, PSMC3, PSMC4, PSMC6, PSMD1, PSMD10, PSMD13, PSMD14, PSMD4, PSMD6, PSMD8, PSME3, PSMF1, PSMG3, PTGR3, PTK7, PTMA, PTP4A2, PTPN13, PTPN18, PTPN23, PTPN3, PTPN6, PTPN9, PTPRF, PTPRS, PUF60, PUM1, PUS1, PYCR1, PYCR2, PYCR3, PYROXD2, QRICH1, QRSL1, RAB39B, RAB3D, RAB3GAP2, RAB4A, RAB9A, RABEP1, RABEP2, RABGAP1, RABGAP1L, RABGEF1, RABGGTB, RABIF, RAC3, RAD1, RAD51, RAD51C, RAD54L2, RADX, RAF1, RALB, RALY, RANBP1, RANBP9, RANGAP1, RANGRF, RASAL2, RAVER2, RBM17, RBM22, RBP1, RBX1, RC3H2, RCCD1, RCVRN, RDH10, RDH11, RELA, RELCH, RFK, RIDA, RIMOC1, RINT1, RIOK1, RIOK2, RMI2, RMND5A, RNASEH2A, RNASEL, RNF14, RNF181, RNF40, RNF7, ROCK1, RPAP1, RPAP2, RPE, RPIA, RPP40, RPRD1A, RPS6KB1, RPTOR, RRAGB, RRM1, RSAD1, RTF1, RTF2, RTL8B, RUSC1, RUVBL1, RUVBL2, SAAL1, SACM1L, SASS6, SBNO1, SCD, SCO1, SCO2, SCPEP1, SCRN2, SCYL2, SDC1, SDF4, SDK2, SDR39U1, SECTM1, SELENBP1, SEMA4C, SENP2, SENP3, SEPTIN3, SERPINB5, SERPINF1, SET, SF3A1, SF3A2, SF3B1, SF3B3, SF3B5, SFXN3, SFXN4, SH2D4A, SHMT1, SIRT1, SIRT2, SIRT7, SKIC3, SKIC8, SLC12A2, SLC16A1, SLC1A3, SLC1A5, SLC33A1, SLC33A2, SLC38A2, SLC39A10, SLC39A14, SLC4A1AP, SLITRK5, SMAD5, SMAP2, SMARCAD1, SMARCB1, SMARCE1, SMG7, SMUG1, SNAP47, SNAPIN, SNCA, SNCB, SNF8, SNTB2, SNX17, SNX18, SNX5, SON, SORD, SPAG9, SPART, SPC24, SPC25, SPG21, SPINT2, SPPL2A, SPRYD7, SPTBN1, SQLE, SREK1, SRSF11, SSH2, ST13, STAG2, STAM, STAM2, STAP1, STAT6, STIM2, STK39, STRAP, STRN, STRN4, STX12, STX17, STXBP3, STXBP4, SUCLA2, SULT1A1, SUMO1, SUPT3H, SUPT6H, SUPT7L, SYK, SYMPK, SYNGR1, SYNJ1, SYT7, TAB1, TACC1, TACC2, TAF5, TARBP1, TARS2, TATDN1, TBC1D15, TBC1D4, TBC1D8, TBC1D9B, TBCEL, TBL1XR1, TCAF1, TCHP, TCP1, TCP11L1, TELO2, TF, TFCP2, THOC3, THOC6, THTPA, THUMPD3, TIGAR, TIMCC, TIMM13, TIMM8B, TIMMDC1, TK1, TKFC, TLE3, TLE4, TLR7, TMED1, TMEM106B, TMEM106C, TMEM165, TMEM177, TMEM179B, TMEM200C, TMEM59, TMEM65, TMEM68, TMEM87A, TMEM9, TMLHE, TMOD1, TMSB15B, TMT1A, TMT1B, TMUB1, TMX3, TNFSF9, TNPO3, TOM1, TOM1L1, TOMM5, TOMM6, TOR1AIP2, TP53BP2, TPD52L1, TPM4, TPPP3, TRAF6, TRAFD1, TRAP1, TRAPPC1, TRAPPC10, TRAPPC4, TRIAP1, TRIM28, TRIM51, TRIM6, TRIM65, TRIP11, TRIP13, TRMT10C, TRMT61A, TRNAU1AP, TRUB1, TSC22D1, TSC22D4, TSEN34, TSLIG1, TSNAX, TSPAN10, TTC1, TTC12, TTC19, TTC27, TTC33, TTC5, TTYH3, TUBB2A, TUBB2B, TUBGCP2, TUT1, TXNRD1, TYMS, UBA3, UBAC1, UBE2O, UBE3A, UBE3C, UBE4B, UBFD1, UBL4A, UBL5, UBR1, UBR2, UBR5, UCHL5, UCK1, UCK2, ULBP2, UMPS, UPF3A, UQCC1, USP11, USP13, USP15, USP19, USP29, USP4, USP47, USP9X, VARS2, VMP1, VPS11, VPS18, VPS35, VPS36, VPS41, VPS4A, VPS52, VPS8, VWA8, WASHC3, WDR13, WDR18, WDR26, WDR41, WDR54, WDR7, WDR70, WDR73, WIPI2, WLS, WNK1, WRAP73, WRNIP1, XIAP, XPNPEP3, XPO1, XPO4, XPO7, XPOT, XRCC3, XXYLT1, XYLB, YOD1, YPEL5, ZBTB43, ZC3H7B, ZC3HAV1L, ZCCHC8, ZFYVE16, ZMYM1, ZNF385A, ZNF43, ZNF490, ZNF503, ZNG1B, ZNHIT2, ZNRD2, ZW10, ZWILCH, ZWINT, ZYG11B

Column: media-1.xlsx-Sheet1-Gene_Symbol
Caption: (log2 FC > 0.6) in transient and stable ITFG1-expressing cells over control cells, respectively (**Table S1**)
Genes (2086): AAAS, AAR2, AARS1, AARS2, AASS, ABCB10, ABCB5, ABCD3, ABHD11, ABHD12, ABHD14B, ABHD6, ABI3BP, ABLIM1, ACAA2, ACAD10, ACAD8, ACADM, ACADSB, ACAT1, ACAT2, ACBD3, ACO2, ACOT7, ACP1, ACSL1, ACSM5, ACSS3, ACTBL2, ACTL6B, ACTR2, ACVR1B, ADAM33, ADAR, ADARB1, ADARB2, ADAT2, ADCY4, ADD2, ADD3, ADNP, ADSL, AFG2B, AFG3L2, AGBL5, AGFG2, AGPAT1, AGPAT2, AGPAT4, AGPS, AGTPBP1, AHCY, AHI1, AHSA1, AIFM1, AIMP1, AIP, AK1, AK2, AK7, AKAP12, AKAP8L, AKNA, ALAD, ALAS1, ALDH16A1, ALDH18A1, ALDH1B1, ALDH2, ALDH3A2, ALDH5A1, ALDH6A1, ALDH9A1, ALG1, ALG10, ALG12, ALG13, ALG5, ALG9, ALKBH2, ALKBH8, ALOX12, ALYREF, AMBN, ANAPC1, ANAPC10, ANAPC2, ANAPC5, ANAPC7, ANGEL2, ANK2, ANK3, ANKFN1, ANKFY1, ANKLE2, ANKRD11, ANKRD23, ANO5, ANP32A, ANP32B, ANP32E, ANTXR1, AP1B1, AP1G1, AP1S2, AP3B1, AP3S1, AP3S2, AP4S1, API5, APLP2, APMAP, APOD, APP, APPL1, APRT, ARF3, ARF4, ARFGEF2, ARG1, ARHGAP10, ARHGAP19, ARHGAP20, ARHGAP8, ARHGEF1, ARHGEF10L, ARHGEF35, ARHGEF40, ARHGEF6, ARIH1, ARIH2, ARL1, ARL2, ARL6IP6, ARL8A, ARL8B, ARMC6, ARMC8, ARPC1A, ARPC2, ARPC3, ARPC4, ARPC5, ARPC5L, ARRB2, ARSH, ASB2, ASB7, ASCC2, ASDURF, ASH2L, ASNS, ASPH, ASPN, ASS1, ASXL2, ATAD1, ATAD3A, ATAD3B, ATG12, ATG16L1, ATP1B3, ATP2A2, ATP2B4, ATP5F1A, ATP5F1B, ATP5F1C, ATP5F1D, ATP5MC1, ATP5ME, ATP5MF-PTCD1, ATP5MK, ATP5PB, ATP5PD, ATP5PF, ATP5PO, ATP6AP1, ATP6V0A1, ATP6V0C, ATP6V0D1, ATP6V1A, ATP6V1F, ATP8B1, ATP9A, ATXN10, ATXN7L3B, AURKAIP1, AVIL, AXIN1, AZGP1, B2M, B3GALT6, B3GAT3, B4GALT3, B4GALT6, BAG4, BAIAP3, BAX, BCAS2, BCCIP, BCLAF1, BCS1L, BEND3, BLM, BLMH, BLVRA, BLZF1, BMP2K, BMS1, BPNT2, BRCC3, BRD7, BRI3BP, BRSK2, BTF3L4, BTK, BTN1A1, BUB3, C17orf78, C18orf63, C19orf25, C1D, C1QL1, C1orf232, C1orf35, C2orf78, C3, C6orf120, CAAP1, CABIN1, CABP4, CAD, CADM1, CALCOCO1, CALR, CAMKK2, CAMKV, CAMTA1, CAND1, CAND2, CANX, CAPN11, CAPN2, CARM1, CASP3, CASP7, CASZ1, CBX4, CBX5, CCDC12, CCDC141, CCDC167, CCDC172, CCDC43, CCDC47, CCDC51, CCDC59, CCDC68, CCDC73, CCDC8, CCDC85A, CCN2, CCPG1, CCT2, CCT3, CCT4, CCT5, CCT6A, CCT6B, CCT7, CCT8, CD248, CD276, CD2BP2, CD47, CD70, CDC123, CDC25C, CDC26, CDC37, CDC40, CDC42EP1, CDC45, CDC50A, CDC5L, CDC7, CDC73, CDH18, CDH2, CDK1, CDK12, CDK13, CDK5, CDK5RAP1, CDK5RAP2, CDK9, CDKAL1, CDKN2A, CDYL, CELF1, CENPB, CENPT, CENPV, CEP192, CEP350, CEP43, CEP85, CEP95, CEP97, CEPT1, CERS1, CETN2, CFAP410, CHAT, CHCHD4, CHD8, CHD9, CHEK1, CHERP, CHMP1B, CHMP2B, CHMP4A, CHMP4B, CHORDC1, CHP1, CHPF2, CHRNB3, CHSY1, CHTF18, CHTF8, CHTOP, CIAO1, CIAO2B, CISD2, CISD3, CKAP4, CKB, CLASRP, CLCN3, CLGN, CLIC1, CLIC4, CLIP2, CLK3, CLK4, CLNS1A, CLP1, CLPP, CLPTM1L, CLPX, CMIP, CMPK1, CMYA5, CNIH4, CNNM3, CNP, COA1, COA3, COG8, COIL, COL18A1, COL2A1, COL4A2, COL6A3, COL6A6, COMMD2, COMMD3, COMMD3-BMI1, COMMD8, COMP, COMT, COMTD1, COPG1, COPG2, COPS2, COPS3, COPZ1, CORO7, COX11, COX15, COX19, COX4I1, COX5A, COX6C, COX7A2, COXFA4, CPA3, CPD, CPNE1, CPSF1, CPSF2, CPT1A, CPVL, CRLF2, CSDE1, CSE1L, CSGALNACT2, CSK, CSNK1G3, CSRP2, CSTB, CSTF3, CTBP1, CTBP2, CTC1, CTNNBL1, CTPS1, CTPS2, CTR9, CTSG, CTTN, CUL3, CUL4B, CUL5, CUTA, CUX2, CWC15, CWF19L1, CXXC1, CXorf38, CYP24A1, CYP26C1, CYP4F22, CYP51A1, CYRIB, DARS1, DAXX, DAZAP1, DBN1, DBNL, DBR1, DCAF10, DCAF12L1, DCAKD, DCD, DCK, DCLK1, DCP1A, DCP2, DCST2, DCTN3, DCTN4, DDI2, DDOST, DDR2, DDRGK1, DDX11, DDX18, DDX19A, DDX19B, DDX20, DDX21, DDX23, DDX31, DDX39A, DDX39B, DDX47, DDX51, DDX52, DDX56, DECR2, DENND1A, DENND5A, DENND6A, DEPDC1, DERL2, DFFA, DGKA, DGKB, DGKE, DGKQ, DHCR7, DHRS13, DHRS3, DHRS4, DHRS7, DHRS7B, DHX9, DIAPH2, DIPK1B, DIPK1C, DIPK2A, DIS3, DKC1, DLAT, DLST, DMKN, DNAH5, DNAH9, DNAJA1, DNAJA2, DNAJA3, DNAJB1, DNAJB11, DNAJB12, DNAJB4, DNAJC1, DNAJC11, DNAJC17, DNAJC19, DNAJC2, DNAJC3, DNAJC7, DNM1L, DNPEP, DNTTIP2, DOCK11, DPCD, DPH5, DPM1, DPM3, DPY30, DR1, DRC12, DRG1, DRG2, DSC1, DSC3, DSG2, DTNA, DTNB, DTX3, DUS1L, DUS3L, DUSP9, DYNC2I1, DYNLRB1, EARS2, ECD, ECHDC1, EDC3, EDC4, EEF1A1, EEF1A2, EEF1E1, EEF1G, EEF2, EEFSEC, EFCAB6, EFNA1, EFNB1, EFR3A, EFTUD2, EGLN1, EHMT1, EHMT2, EIF1, EIF1B, EIF2B3, EIF2B4, EIF2B5, EIF2D, EIF4A1, EIF5, EIF5A, ELAVL1, ELOF1, ELOVL5, EMC1, EMC2, EMC3, EMC6, EMC7, EMC8, EMG1, EML3, EML4, ENY2, EP300, EPB41L2, EPHB3, EPHB4, EPHX3, EPRS1, ERAL1, ERCC1, ERCC4, ERGIC1, ERH, ERLEC1, ERP29, ERP44, ERVH48-1, ESD, ESF1, ESPL1, ETFB, ETHE1, ETV3, EXD2, EXOC2, EXOC4, EXOSC1, EXOSC5, EXOSC6, EXT2, EXTL2, EYA3, F2, F5, FABP5, FADD, FADS1, FAF2, FAHD1, FAHD2A, FAIM, FAM114A2, FAM120C, FAM162A, FAM171A2, FAM185A, FAM193B, FAM227A, FAM3A, FAM76A, FAM81A, FAM89A, FANCD2, FANCI, FAR1, FASN, FASTKD1, FASTKD2, FASTKD5, FBL, FBRS, FBXL12, FBXL20, FBXL8, FBXO30, FBXO5, FBXO7, FBXW4, FCF1, FDPS, FECH, FER, FGB, FGD2, FHL1, FIGNL1, FILIP1L, FIS1, FKBP10, FKBP14, FKBP4, FKBP5, FKBP8, FKBPL, FLT4, FMNL3, FMR1, FNDC3A, FOXC1, FOXRED1, FOXRED2, FPGS, FRMD7, FSCN1, FSD1L, FTSJ1, FUBP1, FUBP3, FUCA2, FYCO1, FYN, FYTTD1, GADD45GIP1, GAL, GALK1, GALK2, GALNT1, GALNT13, GALNT5, GAN, GANAB, GAPDH, GAR1, GART, GATAD2B, GCAT, GCC2, GCLM, GEMIN5, GEMIN6, GEMIN7, GEMIN8, GET1, GFM1, GFM2, GFPT2, GGA1, GGCT, GGCX, GGH, GGT5, GGT7, GINS1, GKAP1, GLCCI1, GLIPR2, GLO1, GLRA2, GLRX3, GLRX5, GLS, GLT8D1, GMDS, GMFB, GMPPB, GMPS, GNAS, GNAT1, GNB1, GNB1L, GNB2, GNG4, GNGT1, GNL2, GNL3, GOLIM4, GOLM1, GOLPH3, GOLT1B, GOSR1, GOT1L1, GOT2, GPATCH2, GPATCH4, GPATCH8, GPD1L, GPS1, GPSM1, GPT2, GPX8, GRAMD1A, GRHPR, GRK6, GRM6, GRSF1, GRWD1, GSK3A, GSPT1, GSTCD, GSTK1, GTF2B, GTF2F1, GTF2F2, GTF3C1, GTF3C3, GTF3C4, GTF3C5, GTF3C6, GTPBP1, GTPBP10, GTPBP3, GTPBP4, GTPBP8, GXYLT1, H1-10, H1-8, HACL2, HADHB, HAT1, HAUS2, HAUS6, HAX1, HBP1, HBS1L, HCCS, HCN1, HDAC3, HDDC2, HEATR1, HEATR3, HECA, HELLS, HEXB, HGS, HIBCH, HINT2, HINT3, HIRA, HK1, HK2, HLA-A, HLA-B, HLA-DPA1, HLA-DPB1, HMGB1, HMGN1, HNRNPA0, HNRNPD, HNRNPF, HNRNPH1, HNRNPH2, HNRNPK, HNRNPL, HNRNPM, HNRNPR, HNRNPU, HNRNPUL2, HOXA10, HOXA11, HOXA6, HOXB9, HPRT1, HPS6, HRNR, HS2ST1, HSD17B10, HSD17B12, HSD17B7, HSDL2, HSP90AB1, HSPA12A, HSPA13, HSPA14, HSPA1L, HSPA2, HSPA4, HSPA5, HSPA8, HSPD1, HSPH1, HTATSF1, HTR3A, HYDIN, IARS1, IARS2, IDH3A, IDH3B, IDH3G, IDI1, IFFO2, IFNE, IFT140, IFT172, IFT27, IFT46, IFT74, IGBP1, IGF2BP1, IGF2BP3, IGSF8, IL20RB, ILKAP, IMMT, IMPA2, ING5, INHBE, INO80E, INPP4A, INPP5B, INPP5D, INTS1, INTS2, INTS3, INTS7, INTS9, IPO4, IPO9, IQCB1, IQCF1, IQGAP2, IRAK3, IRF2BP1, IRGQ, IRS4, ISG20L2, ITFG1, ITGA1, ITGB1, ITIH1, ITM2B, ITM2C, ITPA, ITPR3, IVNS1ABP, JAGN1, JMJD6, JPH1, JUN, KARS1, KAT2A, KAT8, KATNA1, KCNK13, KDM4C, KDM6A, KEL, KHDRBS1, KHDRBS3, KHSRP, KIAA1614, KIAA1755, KIAA2013, KIF15, KIF22, KIF2B, KLC4, KLHL3, KLHL34, KLRG2, KNTC1, KPLCE, KPNA2, KPNB1, KPRP, KRABD2, KRR1, KRT10, KRT3, KRT31, KRT39, KRT72, KRT77, KRT78, KRTCAP2, KTN1, L2HGDH, L3MBTL3, L3MBTL4, LAGE3, LAMP1, LAMP2, LAP3, LARP4, LARP7, LARS1, LAS1L, LBP, LBR, LBX2, LDB1, LDHB, LENG8, LEO1, LETM1, LGALS12, LIMS1, LIMS2, LIN28B, LIPE, LLGL2, LMAN1, LMAN1L, LMAN2, LMAN2L, LMF2, LMNB2, LMOD3, LOC102724197, LPCAT2, LPCAT4, LPGAT1, LRCH2, LRP1B, LRP2, LRPPRC, LRRC1, LRRC14, LRRC40, LRRC59, LRRC66, LRRC8A, LRRC8C, LRRTM3, LRSAM1, LSG1, LSM11, LSR, LTV1, LUM, LYAR, LYN, LYPLA2, LYPLAL1, LYST, MAD1L1, MAD2L1, MAD2L2, MAGED1, MAGOH, MAN1A1, MAN1A2, MAN1B1, MAN2A1, MAP2K6, MAP2K7, MAP4, MAP7, MAP9, MAPRE2, MARCKS, MARCKSL1, MARS2, MARVELD2, MAT2A, MAZ, MBD3, MCAT, MCCC1, MCFD2, MCM10, MCM3, MCM3AP, MCM5, MCM7, MCTS1, MDH2, MDN1, MECR, MED16, MED17, MED18, MED23, MED26, MED28, MED31, MED4, MEMO1, MEPCE, METTL3, MFN2, MGAT2, MGAT5, MIB1, MICALL1, MICOS13, MIMS1, MINAR2, MKI67, MKKS, MKRN1, MKRN2, MLEC, MLF2, MLLT11, MMGT1, MMS19, MOCS2, MOGS, MPHOSPH10, MPI, MPP3, MPP7, MPZL1, MR1, MRI1, MRPL1, MRPL10, MRPL11, MRPL13, MRPL15, MRPL16, MRPL18, MRPL19, MRPL2, MRPL21, MRPL22, MRPL23, MRPL24, MRPL27, MRPL28, MRPL3, MRPL30, MRPL32, MRPL35, MRPL37, MRPL38, MRPL39, MRPL4, MRPL40, MRPL41, MRPL44, MRPL45, MRPL46, MRPL48, MRPL49, MRPL53, MRPL54, MRPL55, MRPL9, MRPS10, MRPS11, MRPS12, MRPS14, MRPS15, MRPS16, MRPS18B, MRPS2, MRPS22, MRPS24, MRPS25, MRPS27, MRPS28, MRPS30, MRPS31, MRPS33, MRPS34, MRPS35, MRPS5, MRPS6, MRPS7, MRPS9, MSH2, MSH3, MSI1, MSI2, MSTO1, MT-ATP6, MT-CO2, MTA1, MTA2, MTARC1, MTARC2, MTCL3, MTDH, MTFMT, MTHFD1, MTHFD1L, MTHFD2, MTHFS, MTHFSD, MTIF2, MTIF3, MTMR11, MTMR14, MTMR6, MTMR9, MTO1, MTPAP, MTREX, MVK, MXRA8, MYBBP1A, MYEF2, MYH14, MYO1C, MYO1D, MYO5B, MYOM3, MYSM1, MYT1, N4BP2, N4BP3, NAA16, NAA20, NAA30, NAA35, NAALAD2, NAB2, NACC1, NADK, NAMPT, NAP1L1, NAP1L4, NARS1, NASP, NAT14, NBAS, NBEA, NBN, NCAPH2, NCBP2, NCF2, NCOA3, NCSTN, NDRG1, NDUFA12, NDUFA13, NDUFA2, NDUFA5, NDUFAB1, NDUFAF3, NDUFAF4, NDUFB11, NDUFB8, NDUFB9, NDUFS2, NDUFS4, NDUFS6, NDUFS7, NDUFS8, NEFH, NEK1, NEK9, NF1, NFS1, NFXL1, NGLY1, NHLRC2, NIPBL, NIPSNAP1, NISCH, NKIRAS2, NKRF, NKTR, NMD3, NME1, NME4, NOA1, NOB1, NOC3L, NOL11, NOL9, NOMO2, NOP10, NOP16, NOP56, NOP58, NOP9, NOS1AP, NOTCH2, NPHP4, NPM1, NPM3, NR1D1, NR2C2, NR2E3, NR2F1, NRDE2, NRF1, NRP2, NRXN1, NSA2, NSF, NSMCE2, NSMCE4A, NT5C, NT5DC2, NT5E, NTNG1, NTPCR, NUBP1, NUBP2, NUBPL, NUDCD3, NUDT10, NUDT8, NUF2, NUMA1, NUP107, NUP133, NUP155, NUP37, NUP50, NUP93, NVL, NXF1, NYAP2, OARD1, OAT, OBI1, OBSCN, OGA, OGDH, OPA3, OR4C45, OR4K3, OR5K4, ORC2, ORC4, ORC6, ORMDL1, OSGEP, OSGEPL1, OSTC, OSTF1, OTULINL, OVCA2, OXCT1, OXSR1, P2RX1, P2RX6, P4HB, PABPN1, PACC1, PADI6, PAF1, PALD1, PALM, PAPSS1, PARK7, PARS2, PARVB, PC, PCBD2, PCBP1, PCBP2, PCDH11X, PCDH17, PCDH18, PCDHB10, PCMT1, PCNA, PCNT, PCYT1B, PDCD2, PDCD4, PDCD7, PDHA1, PDHB, PDHX, PDIA3, PDIA4, PDIA6, PDK3, PDPK1, PDS5A, PDXP, PEBP1, PELO, PELP1, PEX1, PEX14, PEX3, PFAS, PFDN1, PFKFB3, PFKM, PFN1, PGAM5, PGD, PGK1, PGP, PGRMC1, PHB1, PHB2, PHF11, PHF5A, PHGDH, PHKA2, PHPT1, PI4KA, PIAS1, PICK1, PIGK, PIGS, PIGU, PIK3R4, PIN1, PISD, PITRM1, PIWIL2, PJA1, PLAA, PLCD3, PLEKHA1, PLEKHD1, PLEKHF2, PLEKHH3, PLIN1, PLRG1, PLS1, PLXNA1, PLXNA2, PLXNB1, PMVK, PNKD, PNO1, PNPLA5, PODXL2, POFUT2, POGZ, POLD1, POLD2, POLDIP2, POLDIP3, POLE, POLE3, POLE4, POLG, POLR1A, POLR1B, POLR1C, POLR1F, POLR1G, POLR2B, POLR2J, POLR2L, POLR3A, POLR3H, POLR3K, POLRMT, POM121, PON2, POP4, POU5F1, PPAN-P2RY11, PPHLN1, PPIC, PPID, PPIL2, PPME1, PPOX, PPP1CC, PPP1R14B, PPP1R3B, PPP2CB, PPP2R1A, PPP2R5E, PPP6C, PRDX3, PRDX4, PRDX5, PREB, PRIM1, PRIM2, PRKCA, PRKCD, PRKCQ, PRKCSH, PRKX, PRMT3, PRMT6, PRORP, PRP4K, PRPF19, PRPF3, PRPF38B, PRPF4, PRPF40A, PRPF6, PRPF8, PRPH, PRPS1, PRPS2, PRPSAP1, PRPSAP2, PRR11, PRRC2B, PRXL2A, PSMD4, PSMD8, PSMD9, PSME3, PSMF1, PSMG1, PTCD2, PTCD3, PTCH2, PTDSS1, PTGES2, PTGES3, PTGR2, PTGR3, PTK2, PTK7, PTP4A2, PTPMT1, PTPN11, PTPN13, PTPN9, PTPRD, PTPRF, PTPRS, PTPRU, PTRH2, PTRHD1, PUSL1, PXMP2, PYCR1, PYCR2, PYGO2, QNG1, QPCTL, QSOX2, RAB10, RAB13, RAB14, RAB1B, RAB21, RAB23, RAB2A, RAB34, RAB39B, RAB4A, RABGAP1L, RABIF, RABL3, RAC1, RAD23A, RAD50, RAD54L, RALGPS2, RAN, RANBP1, RANBP17, RANBP2, RARS1, RARS2, RASL11B, RBBP4, RBBP5, RBBP6, RBBP7, RBCK1, RBFOX2, RBM17, RBM22, RBM25, RBM26, RBM4, RBM42, RBM4B, RBMX, RBMXL1, RBP3, RBX1, RCC1, RCC2, RCL1, RCN2, RCOR1, RCOR2, RDH11, RDH13, RDH14, REEP2, REPS1, RER1, RERGL, REV3L, RFT1, RHBDD2, RHOA, RHOF, RHOG, RHOT1, RIC8A, RIF1, RIMS2, RIN2, RING1, RIOK1, RMND5A, RNASEH1, RNASEL, RNF113A, RNF13, RNF138, RNF20, RNF214, RNF40, RNF5, RNGTT, RNH1, RNPC3, RO60, RPA3, RPF2, RPL26L1, RPL4, RPN1, RPN2, RPP14, RPP38, RPP40, RPRD1A, RPS19BP1, RPS4Y1, RPS6KA5, RRP12, RRP15, RRP8, RRP9, RRS1, RSAD1, RSBN1, RSBN1L, RSL1D1, RSL24D1, RTCA, RTN3, RUSC1, RUVBL1, RUVBL2, RYR1, RYR2, S100PBP, S1PR3, SAE1, SAFB, SAFB2, SAMD1, SAMM50, SAP25, SAR1B, SARNP, SART1, SART3, SBDS, SBSN, SCAF1, SCAF11, SCAF8, SCAMP2, SCAPER, SCCPDH, SCGB1A1, SCN3B, SCO2, SCP2, SCYL3, SDF2L1, SDHA, SEC14L1, SEC23A, SEC24B, SEC61A1, SEC61B, SEC61G, SEC63, SEL1L, SEL1L2, SEMA6D, SENP2, SETMAR, SF3A2, SF3A3, SF3B5, SFMBT1, SFTPB, SFXN1, SFXN4, SGPL1, SGTA, SH3BGRL2, SH3GL1, SH3PXD2B, SHC2, SHMT1, SHPRH, SI, SIGMAR1, SIPA1, SIRT1, SLC17A8, SLC1A5, SLC22A4, SLC25A1, SLC25A11, SLC25A13, SLC25A17, SLC25A20, SLC25A3, SLC25A5, SLC25A6, SLC26A8, SLC27A1, SLC27A2, SLC27A4, SLC30A1, SLC30A5, SLC32A1, SLC35E1, SLC38A1, SLC38A6, SLC39A1, SLC39A7, SLC45A4, SLC7A10, SLC7A5, SLC8A2, SLFN13, SLIRP, SLITRK1, SLITRK5, SLTM, SMAD1, SMAD5, SMARCAD1, SMARCB1, SMARCC1, SMARCD2, SMYD3, SNAP29, SNAP47, SNAPC1, SNCB, SND1, SNRNP35, SNRNP40, SNRNP70, SNRPA1, SNRPB, SNRPB2, SNRPC, SNRPD1, SNRPD3, SNRPE, SNRPF, SNRPG, SNX18, SNX27, SNX9, SORD, SP1, SP100, SP140L, SPAG5, SPATA20, SPCS3, SPEG, SPEN, SPG21, SPICE1, SPTLC1, SPTLC2, SRC, SRD5A3, SREBF2, SREK1, SRM, SRP19, SRP54, SRP68, SRP72, SRPRB, SRR, SRRM1, SRRM2, SRRM3, SRRT, SRSF1, SRSF7, SRSF8, SRSF9, SSBP1, SSR4, SSTR2, SSU72, ST13, ST6GALNAC3, STARD3NL, STARD7, STARD9, STAT1, STAT3, STEAP3, STK17B, STK39, STOML1, STRAP, STRBP, STRN, STT3A, STT3B, STUB1, STX12, STX4, STX5, STX7, STXBP1, STXBP3, STXBP4, SUCLG1, SUCLG2, SUGP2, SUGT1, SUMO1, SUPT7L, SUPV3L1, SURF4, SYCP1, SYCP2, SYK, SYNGR1, SYNJ2BP, SZT2, TACC1, TACO1, TADA1, TADA3, TAF15, TAF5L, TAF6L, TAF9B, TAMM41, TARDBP, TARS1, TARS2, TARS3, TASOR, TBC1D10A, TBC1D15, TBC1D4, TBC1D9B, TBCE, TBL1X, TBL1XR1, TBL2, TBP, TBPL1, TCFL5, TCOF1, TCP1, TDP2, TECR, TEFM, TEKT2, TEKT5, TELO2, TENM2, TENT2, TERF2, TERF2IP, TES, TET1, TEX13A, TEX14, TEX264, TF, TFB1M, TFB2M, TFIP11, TFRC, TGFBR1, TGM1, TGM3, THAP1, THAP11, THAP2, THAP4, THEM6, THOC1, THOC2, THOC3, THOC5, THOC6, THOC7, THRAP3, THUMPD1, THUMPD3, TIA1, TIAL1, TIAM2, TIMELESS, TIMM13, TIMM44, TIMM50, TIMM8A, TIPRL, TK1, TLE3, TM9SF2, TMED10, TMED2, TMED4, TMED9, TMEM106B, TMEM11, TMEM120B, TMEM177, TMEM184C, TMEM192, TMEM209, TMEM223, TMEM33, TMEM42, TMEM59, TMEM70, TMEM9, TMF1, TMLHE, TMOD2, TMPRSS11A, TMT1B, TMUB1, TMX1, TMX3, TMX4, TNC, TNFSF9, TNPO1, TNPO2, TOMM20, TOR1AIP1, TOR1AIP2, TOR3A, TPM1, TPM2, TPM3, TPP1, TPST1, TPTE2, TRA2A, TRA2B, TRADD, TRAF2, TRAM1, TRAP1, TRAPPC3, TRAPPC5, TRAPPC9, TRIB1, TRIM28, TRIM71, TRIP11, TRIT1, TRMT10C, TRMT112, TRMT1L, TRMT2A, TRMT2B, TRPM3, TRPM6, TRPV1, TRUB1, TSC22D1, TSFM, TSPAN3, TTC19, TTC24, TTC27, TTC28, TTC4, TTF2, TTI1, TTL, TTLL7, TTYH3, TUBA1A, TUBA1C, TUBA4A, TUBB, TUBB2A, TUBB2B, TUBB4A, TUBB4B, TUBB6, TUBD1, TUBGCP2, TUBGCP3, TUBGCP5, TUFM, TULP3, TUT4, TWF2, TXN, TXNDC12, TXNDC17, TXNDC5, TXNDC9, TXNL1, TXNL4A, TYSND1, TYW3, U2SURP, UAP1L1, UBA52, UBAC2, UBASH3A, UBE2G2, UBE2M, UBE3C, UBL4A, UBQLN1, UBR5, UBXN1, UBXN4, UCHL1, UCHL5, UCK2, UGDH, UGGT1, UGP2, UIMC1, ULBP2, ULK3, UMPS, UNC79, UPF3B, UPP1, UQCC5, UQCRC1, URB1, USO1, USP11, USP22, USP3, USP48, USP5, UTP14A, UTP15, UTP3, UTP6, VAMP4, VAMP5, VAT1, VCL, VCPIP1, VDAC1, VDAC2, VDAC3, VMA21, VN1R3, VN1R5, VPS13A, VPS18, VPS25, VPS26A, VPS26B, VPS29, VPS35, VPS36, VPS41, VPS4A, VPS4B, VPS51, VTA1, WARS1, WDHD1, WDR12, WDR18, WDR33, WDR4, WDR48, WDR59, WDR7, WDR75, WDR82, WDTC1, WIPI2, WIZ, WLS, WRAP53, WWOX, XAB2, XIRP2, XPO1, XPO5, XPOT, XRCC3, XRN2, YARS2, YKT6, YME1L1, YOD1, YPEL5, YTHDC1, YTHDF2, ZBTB11, ZC3H11A, ZC3H12B, ZC3H13, ZC3H15, ZC3H18, ZC3H7A, ZC3H8, ZC3HAV1L, ZCCHC8, ZDHHC6, ZFC3H1, ZFP64, ZFPL1, ZFR, ZMYM1, ZMYM2, ZMYM3, ZMYND15, ZNF136, ZNF148, ZNF212, ZNF25, ZNF281, ZNF316, ZNF318, ZNF326, ZNF346, ZNF438, ZNF451, ZNF536, ZNF598, ZNF629, ZNF638, ZNF669, ZNF74, ZNF746, ZNF765, ZNG1B, ZSCAN16, ZWILCH

Column: media-4.docx-0-Table_S4_Worm_orthologs_of_selected_ITFG1_interactors_1
Caption: Based on these stringent criteria, 84 C. elegans orthologs of 78 candidates were identified (**Table S4**)
Genes (69): ACAD10, ACVR1B, ALG5, ANAPC2, ANAPC5, ANKFY1, ASNS, ATP6AP1, ATP9A, BRSK2, C3, CASP3, CDC25C, CDC45, CDK5RAP1, CHTF8, DGKQ, DUSP9, ECD, EFNB1, EPHB4, FANCI, GCAT, GNB1L, GTPBP3, HINT3, HSPA2, ITFG1, ITM2B, KNTC1, LMOD3, LYN, MAP2K6, MMACHC, MRPL10, MRPL16, MRPL49, MRPL9, MRPS14, MRPS34, MTA2, MVK, NAA30, NME1, NME4, PEX3, PHGDH, POLE2, POLR3H, POLR3K, PTPRF, RAB39B, RABGAP1L, RAD51, RMND5A, RUSC1, RUVBL1, RUVBL2, SIRT1, SMARCAD1, SYNGR1, TELO2, TMLHE, TMUB1, TTC27, UCK2, USP11, VPS41, ZCCHC8

Column: media-3.xlsx-Log2FC_2-Unnamed_1
Caption: FC > 2 in both the immunoprecipitated products of transient and stable ITFG1-expressing cells (**Table S3**)
Genes (149): ACAD10, ACVR1B, ALG13, ALG5, ANAPC2, ANAPC5, ANAPC7, ANKFY1, ARG1, ARHGAP8, ARL8A, ARMC8, ASNS, ATP6AP1, ATP6V1F, ATP9A, BRSK2, C3, CADM1, CASP3, CD70, CDC25C, CDC45, CDK5RAP1, CERS1, CHTF8, CMIP, COA1, COL2A1, CPVL, DDX19B, DGKQ, DPCD, DPH5, DSC1, DSC3, DSG2, DUSP9, ECD, ECHDC1, EFNB1, EPHB4, ERLEC1, FANCI, FBXL8, FIGNL1, FYCO1, GAL, GAN, GCAT, GGH, GLS, GNB1L, GTPBP3, HAUS2, HAX1, HEATR3, HINT3, HSPA2, ITFG1, ITM2B, JMJD6, KLRG2, KNTC1, LMOD3, LSR, LYN, MAD2L1, MAP2K6, MED16, MLLT11, MMACHC, MRI1, MRPL10, MRPL16, MRPL40, MRPL49, MRPL9, MRPS14, MRPS34, MSTO1, MTA2, MVK, N4BP3, NAA30, NDUFAF3, NF1, NFXL1, NIPSNAP1, NME1, NME4, NUP88, ORC3, PELP1, PEX3, PHGDH, PODXL2, POLE2, POLR3H, POLR3K, PTPRF, RAB39B, RAB4A, RABGAP1L, RAD51, RBCK1, RBM4B, RINT1, RMND5A, RNASEL, RSAD1, RUSC1, RUVBL1, RUVBL2, SENP2, SF3B5, SFXN4, SIRT1, SLITRK5, SMARCAD1, SMARCB1, SNAP47, SNCB, SPG21, STARD7, SUPT7L, SYK, SYNGR1, TAF5, TARS3, TBL1X, TELO2, TF, TLE3, TMEM87A, TMLHE, TMUB1, TNFSF9, TOR1AIP2, TTC27, TTYH3, UCK2, ULBP2, UMPS, USP11, VPS41, XPOT, ZCCHC8, ZNG1B
